Paper: PMC10353998 (part 5 of 25)
Gene lists read by software from the paper's tables and supplementary files (Rummagene). Names were converted to human gene symbols, whatever the organism studied; row order is not kept.

Column: 41467_2023_39965_MOESM7_ESM.xlsx-WTvsP633Lnuc_MXE-_These_data_are_generated_using_rMATS_turbo_31_package_v4_1_1_with_default_statistics_and_column_naming_
Caption: to RBM20-WT iPSC-CMs, we employed rMATS33. We observed fewer differential splicing events in P633L-nuc (23**4**)  Supplementary Data 4
Genes (1651): NIN, LDHA, CFDP1, FGFR2, INTS4, CMC2, MAST2, SPTLC1, KCTD20, ZNF761, ADGRD1, LARS1, SYTL2, RPAIN, KDM3B, DDX42, ACTN1, TESK2, UBR2, CDKAL1, ARFGEF1, GRIP1, EEF2KMT, OLFML2A, SIN3A, FAXDC2, SH3GLB1, PDE4DIP, SNAP25, RANBP17, ANKRD24, IFT172, SMG7, ELF2, ITGAV, SEPTIN10, PDSS1, NLK, MYOCD, KIF21A, PTPRS, RPS24, CKLF, COL6A3, IL11RA, SMG6, RMDN1, FSTL1, ACAD8, RAD50, PCID2, DHTKD1, UBA2, SNCAIP, GPATCH8, ATP8A2, NF1, BAZ2B, MALT1, TEDC1, EFR3B, RFTN1, WARS1, CNOT2, SYNCRIP, AMN1, TBX20, ARHGAP12, PRMT2, ARF4, ACHE, TTC7A, PPARGC1B, KIF9, AIF1L, APH1B, KIAA0753, SPP1, ZNF322, ARFGAP2, ZNF592, AMOTL1, ABLIM1, MYO3A, KIAA0825, ECE1, PKD1L2, PGGT1B, SLC9D1, PPP6R2, ARHGAP4, HDAC10, SLC35B4, MPHOSPH9, ERGIC1, PPIL6, DMKN, SCFD1, CLIC5, GET1-SH3BGR, INTS3, MYNN, POP4, ARHGAP17, FKTN, UBE2G1, CERK, HJURP, MAPK9, SLC38A1, NSUN4, ZSCAN20, CDH13, SLC47A1, PRKRIP1, GRAMD2B, TTC23, NACA, SAP30BP, FAM177A1, TMEM14B, ZC3H14, RFC2, FUBP3, UGP2, UBE2C, WDPCP, CDK14, WDR19, GPR137B, KIAA0319L, ABCD4, OBSCN, AKR7A2, PROM1, SPG11, TAB2, KCTD17, TLE2, PTGES3L-AARSD1, KCTD10, NDUFA10, MIB2, MOCS2, GOLGA4, DLGAP4, FEZ1, SORBS1, HSPA12A, MSH5, MRPS31, CSF2RA, NAA16, NMU, MLLT10, ARPC4, ALMS1, MICA, ARB2A, PHKA2, GAPVD1, TTC3, MICAL2, SPG21, EYA3, MPDU1, BMPER, CMTR1, CASD1, GIPC1, HEXD, FLACC1, FPGS, IL6ST, GRIA3, LDAH, DIABLO, TGFB1I1, TMEM131, PHC1, FLVCR2, RBBP8, DIP2B, SELENBP1, FCHSD2, CALU, COL13A1, NR1H4, LCOR, TPM1, IL17RC, CORO6, SLC7A2, DLG2, VPS13B, TMEM71, DENND1B, SPINT1, NAP1L1, RGL1, CACNB2, DRC8, TOR1AIP1, APEH, RAB3IP, NBPF9, RAB28, AKT3, OCRL, EPB41L3, UTP6, CHN1, SUMF2, DCAF6, PTGES3, GRB10, RMC1, PDE10A, DAAM2, DLST, ST7, PPP2R3A, ERMARD, SSBP3, ATG10, SLC30A6, CDK5RAP3, NT5C2, MPC1, POLG, ATP6AP2, SHF, CNOT8, TOM1L1, SLC23A2, BSDC1, TFG, TNRC6A, TANGO2, DGKI, SENP7, CDH1, CSPP1, YEATS2, TSPAN3, RPS3, MEF2D, MAP2K5, RINT1, SEL1L3, DNAJC10, RNF4, LIN7B, C2orf92, SETX, PPARD, AGO3, ZNF562, TYMS, RPH3AL, ATE1, PCNX1, FAM53B, HNRNPC, TRDMT1, FAM169A, CACNA1D, ZNF429, CEPT1, IDE, NSD2, ZNF619, KAT6B, NCOR2, TARS2, ABHD18, IRAG1, SPATA13, SWAP70, DICER1, GET1, MROH7, RABL3, GAS7, BUD23, RNF8, ADGRL3, AMT, HDX, COPS7B, PFKFB4, GCN1, KATNA1, HSF4, WASF1, ADAM9, EIF2A, DHDH, POSTN, ZNF385B, MTA3, TAF1A, ARID1B, ERCC1, WASF3, ASAH2B, CLN6, FRMD5, GRM8, NFIB, HAUS1, DARS2, RAP1B, CCDC18, ELOVL1, UTRN, RANBP3, VMP1, ANKRD26, ACOX1, CS, ZNF226, PSMC3, PRMT5, EZH2, SNW1, ZCCHC7, XPNPEP1, UNC5D, BCL7B, QARS1, ABCB9, PSMA6, CHD1L, PIGN, MAP2K4, MFSD8, METTL24, EXOC6B, SLC25A26, THRB, MYO9B, RPE, POC1B, RAP1GDS1, ZNF334, AMDHD2, LZTFL1, CDC73, UNC13B, GABBR1, VPS13A, CALD1, MTHFD1L, ABI1, GSK3B, JARID2, SUN1, PLCG1, MAEA, ZMYM1, SPAST, DERL2, SVIL, COLEC11, ATG7, PARN, PPIL3, PTPN13, GYG2, ANKRD28, LRP8, WDR59, CPSF7, MTHFSD, DOCK5, FER, RNPEP, PLAT, ZFYVE27, UEVLD, TMEM181, EI24, PHF21A, ERC1, ZNF266, TUBD1, SRP54, LDLRAD3, AP2A2, PARK7, AQP7, MASP1, TMEM14C, DIAPH3, CRELD2, UPF3A, FGFR1, LRFN5, PABPC1, ME2, HADHB, RNASEH2B, PHF3, ZNF121, DOCK9, PTPA, LDLR, TOM1L2, NUP133, CD46, MICU3, TBC1D22A, USP13, HAUS3, TMTC1, C1orf50, FGD4, ASCC1, ITGB1BP2, TBC1D12, DISC1, AURKA, BBS9, LTBP4, PPRC1, DUSP22, PLEKHA8, GUSB, SCRN1, BMAL2, ARHGEF1, LOC128125816, PLAGL1, MYO18A, ANKRD11, ERBB4, PLSCR1, CHD2, SLC66A2, CTDSP2, BBS1, APP, MBOAT2, CPEB4, ITGA7, DENND10, MCU, TUBGCP3, RHOBTB1, RALY, MPP2, ARPP19, SERPINE2, ARHGEF11, INTS10, COPZ2, LYPD6, PPP1R12B, EPS15, ADNP, BMP5, SPRYD3, NUDCD1, SNF8, CHP1, RBM39, AGAP4, CDC42SE1, RAPH1, RETREG3, SRBD1, MTG2, DDB2, SLC25A36, PKNOX2, EPRS1, CFAP263, MCM8, LAPTM4B, DBT, NME4, PRUNE1, OPA1, RUNX1T1, R3HDM2, HARS1, OCLN, AMBRA1, ANAPC1, TRIM55, MTMR1, PHYHD1, SND1, ARHGEF10L, SLC35D4, TBCE, DNM1, BIRC6, CAP1, PDPK1, ZNF521, TEAD3, PLEKHA5, LMBRD1, ZNF286A, PPP2R3C, PRR5, COL27A1, DBNL, ERBIN, COPA, ARL1, GTF2F2, CEACAM1, MACROH2A2, IFNAR1, SSBP2, PDLIM7, WDR27, BTN3A2, CDK10, CDC42BPA, CACNB1, ACAT2, SLC35E3, ARHGEF7, CNN2, DAP3, ASXL3, WTAP, NCALD, TOP6BL, PMS1, TMX3, SHLD2, FARP2, NUDT5, AP1B1, KIN, SFT2D2, NASP, DET1, PCMT1, ATIC, NAPB, BIVM, PDS5A, NID1, GALK2, RFWD3, MARK3, CDK19, ECD, MED24, USP34, PHAF1, MRNIP, BCL2L2-PABPN1, MEAF6, RBPMS, PSMA4, NDUFB5, CCM2, TCTN1, SRGAP1, NUP85, NUCB2, RANBP10, SH3D19, ARMC1, MICAL3, BRD10, DYNC1LI2, SS18, TPGS2, U2SURP, EPB41, BCL2L13, NT5C3B, ST7L, MAPK14, NUBP1, DIP2A, GPATCH2L, NDUFS2, C11orf58, STRN3, CARF, RAB23, TMEM98, GTPBP10, VPS54, RNF216, ASAP1, FAM120B, DDX11, FLOT1, ATAT1, NFYC, CRTC2, SLC35A3, TRO, LSM14B, CHKA, TRNT1, TINAGL1, KANSL2, PTPRM, EPB41L1, ARHGEF12, ACSF2, TRDN, DNAH14, SMARCE1, BIN1, CLASP1, VEZT, ANP32E, COPE, KIAA1217, GSR, RAD51C, PFKM, HACL1, TIMM50, NCS1, EWSR1, TOP1, SLC20A2, NUP43, PLOD1, ALKBH6, DONSON, IFI27L1, CROCC, TCP11L1, STARD9, NAT1, AASDH, SAXO6, RAPGEF1, AGPAT4, ANKRD6, CSNK1A1, TEAD2, CENPT, DUS4L-BCAP29, SNRPN, RPLP0, SIPA1L1, ATXN1, MTG1, PIKFYVE, ITSN1, MCCC1, ANKRD13A, ANK2, KYAT1, TVP23C-CDRT4, CTSB, RNF144A, NEK1, BACE1, IFT38, DDHD2, PITHD1, ACAA1, ATP6V0A1, TM7SF2, C1orf198, FANCA, ADSL, ANXA2, TBL1XR1, HPS5, NAA60, DCTN6, TATDN3, PITPNA, METTL26, ATAD1, MPPE1, HAT1, CTBP1, CDK7, YAF2, PACRGL, EIF3M, NPRL3, SCAI, DNAJC19, CAPRIN2, TRPC4, UQCRH, MRPS25, MYO9A, DNAI4, DSC3, CACNB3, TTC8, DNAI3, BAZ1A, FGFR3, ISYNA1, SMARCC1, ZNF532, TBC1D1, TRAPPC10, CEP162, NEMF, CHID1, ARMC8, COL25A1, COX10, UXS1, GSDMB, PMM2, EPB41L2, MAPK10, FSD1L, USP14, CD6, FIG4, MTFR1L, EIF4A1, IFT122, MGAT4C, P4HA1, CRPPA, FAM131B, ZNF654, MED13L, MARCHF6, TBX18, MRPS18C, SSB, PSMD1, ACY1, ADAM15, AP3S2, LRSAM1, PHTF2, GARRE1, PUM2, BARD1, RIMS2, HNRNPH1, B4GALT4, MYRF, ZBTB44, CAMK2D, DDX55, PTK2, FBN2, MCCC2, MFF, TBC1D15, KATNIP, TPM4, IGF2, ATP7B, IPO7, ELP2, DEF8, MBD1, ZNF559-ZNF177, ZNF415, CCDC141, INTS14, ZNF438, JADE2, SOS2, MARF1, SCARB2, SLIT2, PDIA3, TRA2A, KIAA0586, ATP8A1, PTCD2, DIXDC1, IREB2, NSD3, RBMS2, OTOGL, LINS1, CRTC3, NEXN, ANKS3, LRRFIP1, PRR5L, KIF16B, WDR31, MEF2A, RNF146, DLG3, BTN2A2, PDK1, ZBTB35, NOL9, PCCB, PDE9A, SPG7, NUMB, CD99L2, COPZ1, MAPKAPK5, SUPT5H, SLC25A17, PIGT, SEZ6L2, DPM1, DISP1, RBM23, MLH3, ZNF426, TEX264, MPDZ, TAF15, VPS26A, PMF1-BGLAP, PBRM1, MTR, HAUS2, NGLY1, SYNJ2BP-COX16, DCLRE1C, RHOT1, APTX, FLOT2, FGGY, SCAP, ATP6AP1, RWDD3, PPP1R1A, CCDC183, HMBOX1, NPHP1, EXOC7, FBXL20, PGS1, WASHC3, CELF2, XPO6, RRM2B, POLK, BRAF, MYO18B, PYCR1, TLR5, CCDC117, MANBA, RIPK1, ALG13, TSC22D4, HBS1L, ADAM19, PBX1, QTMAN, GRK3, MFN2, TSNARE1, GIT2, VPS8, CRYZL1, FMNL2, OGA, IL17RD, RALYL, ERBB2, ACAD10, ITGB5, CD164, ABCC1, KLC4, RBMX, AHI1, PHACTR4, PGAP3, EIF4G3, TSC1, EVI5, TECPR1, ALG9, TC2N, MDM2, TLK1, SNX19, SLC39A9, AKAP13, FNDC3B, TK2, NDUFB9, FAM135A, SLC4A4, LETMD1, IQCK, FBN3, KIF13A, RTCA, ODF2, TLK2, HDAC5, ACTR1B, SLC50A1, MKKS, IDH3A, RERE, TMEM87B, YPEL5, TCF12, MTMR14, CUL2, DDX46, SLC31A1, NMRK2, NRG2, NRG1, HM13, TRIT1, MRPL48, OSBPL1A, BCL7A, FREM1, GALNT7, RPS25, PALLD, ADAMTS13, NAE1, CCDC88A, AVL9, PRPSAP2, ZMAT4, KDM5D, TENT2, PPOX, PSME4, DEPDC5, SLC35A1, CYRIB, GSN, RABGEF1, VEGFA, ANKRD1, CPLANE1, COLQ, RAD51, PXK, HNRNPA2B1, OGDH, NUCLEOLIN, MTA1, LYPLAL1, MRPL55, TRNAU1AP, RMDN3, SORBS2, FAM117A, RNF138, GUCY1A1, TPRA1, IKBKB, HCFC2, ZFY, INTS11, RPS10-NUDT3, HACD1, PDE3B, EIF2AK1, CLIP1, CENPO, PPFIA4, RAB5B, ZDHHC15, MACF1, PPP2R5C, SRCIN1, AGER, HNRNPM, ENPP1, PKM, PRKD3, FBLN1, CKLF-CMTM1, SMAD9, GABRA2, RELA, PDLIM3, NUP58, ACBD5, RARG, NDE1, RIC1, HEXA, WDR86, SYNE1, ENO1, USP9Y, TTC21B, BAZ2A, TNS1, CFAP298-TCP10L, KCNIP2, MPPED2, LRCH3, CDHR3, MSTO1, AUTS2, GXYLT2, TUBGCP4, TNIP1, MLIP, MYSM1, ZNF827, ITGA8, DDX19A, DGUOK, ZBTB25, PARD3, VPS13D, ITCH, CTDP1, ASPH, PDE8A, ST3GAL4, ALPK2, RAB18, INO80, TMEM126B, TRPM7, TNNI3K, POMT1, TRUB1, PFDN5, DNM1L, MYO1B, TANC1, MED27, RPN2, DENND5B, STX16, LRP2, MEGF8, LUC7L3, BORA, CAMK2A, TCF3, MYOM1, UACA, TEAD1, ZFAND3, GOLGA2, ZNF778, SLC25A45, BCL9L, MCRIP2, LIAS, CNOT11, DENND2B, SEPTIN2, FRMD8, NAV3, FUNDC1, TNFSF13, ACTN4, RAB4B, DARS1, POLR2G, SPIDR, CCNL2, PKDCC, RBPJ, ABCA1, STX12, FBXL2, GBF1, AASS, TPM3, METAP1, ITPR1, FMR1, ACTN2, DHRSX, HERC4, MOG, MTM1, TNRC6B, ARMC10, CEP192, AKAP12, BCL2L11, GARNL3, VPS53, GEMIN2, ZSWIM7, KIF23, TPM2, COL18A1, CASP8, UBAP2L, TARBP1, GFPT1, NEURL1B, U2AF1, IRAK1, DMD, RALGAPA2, AP1S2, CPT1C, CALCOCO1, SERAC1, IRF7, TNNT2, LRRC20, TRAPPC8, EML2, DPY30, SIPA1L2, INF2, CCT5, BRCA1, ALKBH5, NDUFA5, EMID1, PLOD2, SCMH1, PPIP5K2, BRPF3, DDX3X, PHF20L1, MAP4, SLU7, MOK, DENND4C, NSUN2, MEF2C, IGSF9, DEK, GSTA4, IKZF2, CTNS, USP45, DPH5, WNK2, SNX6, CANX, LYST, STK40, CCNJ, DNM2, APBB2, SLC25A48, SEC24B, FRAS1, MVK, ACSL1, COL4A5, SGCE, YBX1, ZNF621, ESRP1, ASCC2, SLTM, MRPS10, PRKN, ENTREP1, PNKP, TMEM259, BID, IBTK, MAPK8, ZNF655, CAST, POMGNT1, SLC8A1, SLC3A2, GOLM2, ANXA8L1, ITSN2, ST6GAL1, NEB, HDAC9, RAB1A, SEC31A, HSDL2, ACSL4, TACC2, IFNAR2-IL10RB, TAPT1, DLG1, ITGB1, SPATS2, CEP290, ST3GAL6, COL23A1, LIN54, HACE1, SEC22A, CREM, PUS7L, HMGXB3, TLE4, TECRL, ESRRG, GPR108, ADAM32, ZNF250, BKGD, DENND1A, TRIO, PDE4D, PREPL, COL5A1, NSUN6, MEGF6, FAM111A, NBR1, MAVS, MTHFD2, CUX1, DZIP1L, RPS9, SLC38A12, PPHLN1, NBPF12, LTAP1, APBA2, TASOR2, NIPA1, ST13, CSNK2A1, CORO1C, FAM171A1, CEMIP2, WIPI1, ITGB3BP, SNX29, AFMID, BCAS3, GALNT10, PHTF1, HMOX1, SENP2, EIF3I, TFDP1, ENDOV, RNF38, FYN, TACC3, TNC, ACBD6, RAB6A, SSX2IP, ARHGAP26, PRKX, SGIP1, TRPM4, SLC25A32, ATP2B1, PGAP2, SGPL1, STAMBPL1, NCAM1, INTS9, MTSS1, DPP8, MYBPC3, SMARCAD1, VPS36, USP4, NKAIN3, TLN2, BABAM2, ZNF692, TMEM245, TSPAN14, SEC16A, TFRC, SYT7, SMARCA5, PCNP, HMBS, RAB5IF, NAALAD2, PDHA1, FKBP15, ACO2, TADA2A, MDM4, TMX4, TASP1, RFX2, CSE1L, RBBP7, INPP5F, GPSM2, DNAH11, PLA2G6, PLS3, TRAPPC9, LARGE1, MAP4K5, THADA, SGSH, PTPRU, ROBO3, CCDC14, INPP5A, GDAP1, NEDD8-MDP1, PLXDC2, ACOT11, UBE2F, RAP2C, ADAMTS9, N4BP2L2, SCAMP1, NUDT3, GCOM1, INPP4B, ZMYND8, CCDC125, SCAPER, DDX3Y, LDB3, MKS1, KIFC3, CPVL, ZNF821, GALNT14, NUMA1, TTLL4, TMTC3, SLC37A3, USP42, SUGP1, RIMS1, DAG1, RMND5B, COL16A1, COQ8B, FBRSL1, LIMA1, ODAD4, NCOA2, WNK1, EZH1, COP1, FAS, CLK1, KIRREL1, WDR45, DGKA, BACH2, RUBCN, ATXN3, STRIP2, TRIP12, ARFGAP3, LSM14A, NELL1, CASK, CCDC66, PSME3, SOX6, ADPGK, FXYD6-FXYD2, SLMAP, ZNF561, HDAC8, MBD2, KAT7, RFX7, UQCC1, SOBP, TMEM25, PPA2, TMX2, RAD17, PSTPIP2, UBE3A, DPH2, TRIM5, CLN3, GTF2H3, MEIS2, SEMA5A, CNTN4, FAM221A, ADAM28, CDK4, ALDH7A1, SLC25A30, ACER3, TTN, METTL15, SMARCA2, DTNB, NUP42, TTPAL, HOOK3, EDNRA, LIG1, MTMR2, SMC5, SPAG4, P4HA2, SLC14A1, UBXN7, CCDC91, PCDH7, SCLY, NFAT5, LARP4, RAD51D, LRRFIP2, THBS3, SLC25A3, PC, JADE1, NR2C1, CENPH, ATP7A, STXBP2, TFPI, ZNF346, NEK7, UBE2Q2, ZNF573, NONO, SH3YL1, TBC1D14, THSD7A, UBE2V1, MLH1, CAMK2G, LGMN, RNLS, MBNL1, TBC1D25, UCKL1, PIGF, NEDD1, ATG4B, HSPBAP1, PTH1R, UBE4B, ARIH2, NEDD4, PIGQ, CCNJL, SCPEP1, KRIT1, ACP1, DAB2, KLHL20, HGSNAT, GSTZ1, SPATA6, DHDDS, MED17, UBE3C, DNMT1, LOC102724594, SRSF11, CSTPP1, GIGYF2, MYL6, ADGRB2, ADCK2, DYNC2H1, MAPKBP1, ATG3, ZNF268, METAP2, TNPO1, YIPF2, NDUFS1, RBFOX2, TNFRSF10B, GPHN, NUBPL, NEBL, ZNF512, CIAPIN1, RPS6KC1, PLEKHA7, LRR1, TMBIM6, PILRB, IZUMO4, PRPS2, SLC11A2, TSEN15, ADCK1, MRRF, PRR5-ARHGAP8, MOGS, ANXA3, CGNL1, ZSWIM4, LTBP1, METTL5, CFAP36, CFAP20DC, HSD11B1L, MAPKAP1, SLC35B2, PDCL, PHYKPL, PHF20, ADAM8, KDM6A, TJP2, EXOG, DLG5, RICTOR, PPP1R12A, SPOP, TRIQK, CACNA1C, MAP4K4, UTY, COL4A2, FHOD3, SEC14L2, SPATS2L, TESK1, AREL1, MKRN1, DOT1L, CCSAP, MACROH2A1, KDM5C, ABHD12, COL3A1, CYBC1, LYPLA1, ANKRD54, CHFR, SRGAP3, ZNF385A, ACTR2, SAMD11, ARHGEF9, SMYD1, PALM2AKAP2, GSS, EFEMP2, SCP2, HDAC11, PITX2, AKIRIN1, KIAA1191, CNDP2, ANO10, ERCC6L2, MSI2, ABCB8, TCF7L2, LPCAT3, HMGN1, USP53, UBP1, NOL10, GPC6, DOCK6, DCLK2, TMEM143, RCSD1, CPSF4, XRRA1, TARDBP, TRAK1, TBC1D5, HUWE1, EPS8, DPY19L4, ASH1L, CEP85, SPATA7, ST3GAL3, VCAN, SEC11A, PHF1, PHF12, PDLIM5, PRMT7, AGK, MFAP3, FLAD1, NUP54, COL4A6, CIZ1, ABRAXAS2, MGAT5, ASAH1, NEK6, ANGPT1, AGFG1, DDX5, ANXA6, TULP3, RNF14, CD44, EPB41L4A, DMTF1, RGS12, SOAT1, STAU2, DLAT, MCUR1, C1orf54, NMRAL1, KIF27, ZNF518A, ELP3, RAD54L, ANO4, STRADA, IL32, HMCES, CCNY, BMPR2, RPS6KA5, ZNF451, FARS2, ATRN, UBXN11, PLEKHA6, FOXP1, G3BP2, ADK, HFM1, UBAP2, CSRP3, CTSC, CSNK1D, MLF1, TBCEL, ZNF236, IGF2BP2, IMPA1, PAM, SLC38A9, TTC17, KIAA0319, ARHGAP23, CDKL3, HDDC2

Column: 41467_2023_39965_MOESM7_ESM.xlsx-WTvsP633Lnuc_MXE-Unnamed_1
Caption: to RBM20-WT iPSC-CMs, we employed rMATS33. We observed fewer differential splicing events in P633L-nuc (23**4**)  Supplementary Data 4
Genes (1652): GFPT1, SSX2IP, COL18A1, HSPBAP1, SEC31A, TEAD3, ZCCHC7, ALDH7A1, PDLIM3, SFT2D2, TEX264, ADGRD1, MTA3, TIMM50, FXYD6-FXYD2, TFDP1, N4BP2L2, LYPLAL1, SCPEP1, NUP54, IFT122, LRR1, STX12, MEAF6, MYOCD, HNRNPA2B1, MAPKAP1, MAVS, FAM111A, VMP1, ZNF521, UCKL1, DAAM2, ERBB2, PROM1, TPM3, COPA, CALCOCO1, FUNDC1, FBXL2, ASPH, ERMARD, PSME4, RAB5IF, HDAC9, R3HDM2, RFC2, LAPTM4B, ELF2, ZNF268, ST13, DIABLO, SRGAP3, MKS1, SLTM, TENT2, CAMK2D, GCN1, RAP1B, DAG1, PPA2, TMEM25, ACTR2, MBD1, NDUFA5, EPS8, TUBD1, ERGIC1, ST6GAL1, SPG7, CLIC5, SIPA1L1, ST7, UTP6, MPDZ, FLACC1, NGLY1, AP1B1, ENPP1, NUP58, MFSD8, RNLS, POMT1, GAS7, AURKA, ALMS1, FOXP1, PSME3, LARGE1, CIAPIN1, MTHFSD, THSD7A, KATNIP, LTAP1, INTS14, IFI27L1, ESRP1, MAP2K4, PHF20L1, CCDC183, METTL24, RGL1, UTY, STX16, ODF2, PPARD, GALNT7, OLFML2A, ADAM32, CHFR, DHDH, B4GALT4, SLC25A36, CASD1, USP14, NSD3, NBR1, SPATA13, OCRL, CAMK2G, HNRNPC, METTL15, GDAP1, P4HA1, TFPI, TRPM7, TRUB1, MED17, UBE4B, TRO, LRRC20, GSR, OGA, ACBD5, CDC42SE1, ARFGAP3, DISC1, SEC11A, BMAL2, WDR59, MPHOSPH9, DLG5, IFT38, SLC37A3, PKDCC, DEF8, MDM4, HERC4, SIN3A, KIAA0825, HMGN1, HEXD, TMX4, ZNF266, TAPT1, CEACAM1, CKLF, DDX5, PPIP5K2, CERK, CDH13, NME4, ST3GAL4, NDE1, NFIB, ASAH2B, ACOX1, NAPB, CDK4, UBE2C, CMC2, MTMR1, KANSL2, DNAH11, DNAI3, ZNF821, SLMAP, CSRP3, UNC13B, ELP3, UNC5D, UBE2F, PLAT, AVL9, SEL1L3, ADAM8, FAM171A1, NDUFS1, LTBP1, ITGA8, AGER, PPIL6, LYPLA1, FAM117A, USP13, ST3GAL3, ZC3H14, FREM1, NEK7, MTMR2, MBD2, RICTOR, ACP1, TLN2, GRM8, DZIP1L, JADE2, COL6A3, ATE1, NEDD8-MDP1, PTGES3L-AARSD1, ADAMTS13, FUBP3, VPS54, PPP2R3C, IRAG1, LYPD6, ARHGAP12, ACER3, ACAT2, CCDC91, AKR7A2, NUP43, ANAPC1, CUL2, GEMIN2, WASF3, VEZT, DDHD2, PIGQ, DONSON, ABLIM1, SMARCE1, SLC25A45, NIN, DEK, TCF7L2, PDCL, CEP162, ZNF334, SNCAIP, EPRS1, KCTD10, KIF21A, RNF138, ZMYND8, PFKFB4, RNF216, PUM2, PIGT, AASS, IPO7, PTCD2, INF2, ODAD4, TASOR2, SPRYD3, PRMT5, CEPT1, ANKRD24, RNF144A, CDK14, ZNF438, NEBL, SEPTIN2, ZNF562, AMOTL1, CACNA1C, MTSS1, ENDOV, TNFSF13, SRBD1, ENTREP1, TVP23C-CDRT4, DLG1, METTL26, LARS1, DPY19L4, TEAD1, MTR, FAM135A, UBXN7, IMPA1, MSI2, TUBGCP3, ZNF286A, COL27A1, RPLP0, MRPS10, NPRL3, HDAC10, MANBA, COPE, RAB23, TCF12, SCLY, PBRM1, MYL6, TBC1D14, CSNK2A1, CANX, ZNF532, PRUNE1, MLLT10, NAV3, ATP6AP2, VPS8, MRPS31, ZNF346, NEURL1B, GXYLT2, PTGES3, TTC17, BABAM2, GABRA2, PARK7, ECD, ASXL3, CYRIB, DTNB, TNC, FLVCR2, MYBPC3, FKBP15, TLK1, IFT172, SUPT5H, IFNAR1, NAA60, GAPVD1, LETMD1, OPA1, GRK3, SMG7, EI24, CCDC14, HJURP, NUDCD1, CCDC88A, CORO1C, COPZ1, CTNS, AGAP4, PPP1R12A, ALPK2, NUCLEOLIN, SEC24B, IGF2BP2, CLN6, AP2A2, ELP2, TRIT1, MGAT5, TPM4, ATXN3, DDX55, STRN3, SOBP, TYMS, DENND10, EYA3, COPZ2, GARRE1, CEP192, ZNF512, ARHGEF11, TASP1, BMPER, DCTN6, ZNF518A, TATDN3, PPIL3, MKKS, PHAF1, TPM2, FIG4, DYNC2H1, BACH2, DLG2, KRIT1, USP4, SNX19, BOLA2-SMG1P6, PLAGL1, ARHGEF1, RBPJ, CRTC2, NDUFB5, COPS7B, GALNT10, DGKA, STAMBPL1, TC2N, DISP1, TBC1D15, AMDHD2, CHN1, SPATS2L, FBN3, CFAP298-TCP10L, MRPL48, LDLRAD3, STRIP2, TK2, SLC3A2, GIT2, NSUN2, RPS3, BRCA1, TSNARE1, TPM1, PHF1, TSPAN3, RPE, BORA, EVI5, PTPRM, BRAF, NAALAD2, DMTF1, LRCH3, DAP3, MED24, SLC25A17, KIF16B, PHKA2, EIF3M, ACO2, LCOR, MROH7, ASH1L, PAM, SUN1, FKTN, AIF1L, AKAP12, HPS5, ARHGEF7, TBX18, FAM169A, CACNB1, BKGD, ADAMTS9, SEZ6L2, RBBP7, PDS5A, CEP85, HBS1L, CPSF7, RPAIN, USP45, ABHD12, C1orf50, BCL2L13, RNF38, ANGPT1, KIAA0586, RCSD1, GOLGA2, RHOBTB1, RBBP8, DPY30, SLU7, NSD2, APBA2, SCP2, ARHGAP17, TLE2, PHF20, RMDN1, CORO6, DNM1, DDX42, GIGYF2, SSBP2, CNTN4, HDAC8, LTBP4, CD6, MEF2D, MAPKBP1, FARS2, SENP2, ACOT11, DIXDC1, BIVM, WDR27, RAD17, CELF2, SPOP, AASDH, TOM1L2, FGFR2, DNM1L, TNRC6B, NDUFS2, DSC3, MGAT4C, SNX6, KIF9, BCL2L11, ZNF561, GPSM2, VPS13D, ATP2B1, GABBR1, SENP7, IKZF2, SCFD1, MICAL3, IL17RD, KIF27, RABGEF1, RNF8, PFDN5, TECRL, ATIC, AKAP13, MCM8, HM13, C1orf198, PGAP3, PDLIM5, DNAJC10, RWDD3, CCNJL, RAB1A, RAB3IP, DBT, AUTS2, CASP8, SETX, MTHFD1L, ZNF592, U2SURP, FRMD8, FAM120B, MOK, RNF146, KLC4, LIG1, ATP8A1, PDSS1, SORBS1, CSTPP1, RMC1, DENND2B, RFWD3, TRA2A, RANBP10, ADAM9, MFN2, TRIQK, SMARCA2, IRAK1, HACD1, MYO18A, TRPC4, SLC14A1, MYO3A, EPB41, ITGB5, BAZ1A, TEDC1, ARFGAP2, NSUN6, MACF1, ZNF236, ACHE, SPIDR, RIPK1, ME2, AREL1, PHACTR4, CYBC1, DENND1B, MTG2, PIKFYVE, SLC35D4, CDC42BPA, GSS, NR1H4, MVK, ALG13, MPPED2, PDE8A, DGUOK, TBC1D12, PCNP, ERBB4, ATG7, SHLD2, PDIA3, FLOT2, ABCB9, GRAMD2B, VEGFA, CHD2, LIAS, CARF, PRMT2, TRNT1, TAF15, KLHL23, PUS7L, KIAA0319L, ACAD10, DIP2A, NCALD, RPS6KC1, TRIM5, CLN3, PACRGL, ABCA1, SPATA7, PHYKPL, ZNF322, PYCR1, ST7L, MICU3, CAMK2A, PLXDC2, SEC14L2, INTS11, LINS1, VPS53, FYN, MCCC2, TBC1D1, TMX3, TECPR1, SYNJ2BP-COX16, TTN, VPS13B, DMKN, DPM1, LMBRD1, IGF2, PALLD, GPATCH2L, TMEM87B, KIAA0319, WASHC3, EML2, GUCY1A1, CENPO, PLSCR1, MAPK8, TOP1, NUMB, FBN2, ARPP19, CNN2, EDNRA, CS, PIGN, BSDC1, VPS13A, BMP5, SNAP25, PGS1, MYNN, ZSWIM4, TBL1XR1, NUP133, NACA, WDR31, GUSB, CAPRIN2, CCDC66, PCMT1, ANXA2, AQP7, ARIH2, TSC22D4, DDX46, SLC47A1, RARG, FLAD1, LDLR, POLR2G, SAMD11, SHF, ENO1, WASF1, DUSP22, LRRFIP2, SLC25A48, CCNJ, PPP2R5C, RAPH1, KIAA1191, APEH, HEXA, COL4A5, HDAC11, TLK2, LRP2, HSF4, PHYHD1, PLCG1, EPB41L4A, RAB6A, ATXN1, TNNI3K, LDAH, UBAP2L, UBE2Q2, EMID1, WNK1, CSNK1A1, CNOT8, THADA, HSD11B1L, PNKP, NASP, HAUS1, HMCES, LRRFIP1, TLE4, LGMN, TPRA1, LUC7L3, RFTN1, NBPF9, NAE1, NF1, NEDD1, SELENBP1, TTC3, ARL1, BTN2A2, SNF8, MACROH2A2, HNRNPH1, GPATCH8, SLC38A9, YAF2, TMTC3, NLK, DARS2, IL17RC, KDM3B, MTA1, AGFG1, PLEKHA5, DIP2B, RAD51D, DYNC1LI2, CDKL3, CHP1, ARB2A, ANXA3, CFDP1, SOS2, TINAGL1, CDK5RAP3, PPP1R12B, TTC8, UACA, COL3A1, ADPGK, MAPK9, PGAP2, TANGO2, HMBS, SLC35A1, POLK, SS18, KLHL20, PSMC3, PPHLN1, ANKRD11, SNX29, AMT, SERPINE2, DIAPH3, MIB2, TRAPPC9, KATNA1, TFRC, GALK2, WDPCP, WIPI1, UBE2G1, ZBTB25, COL4A6, SLC38A12, INO80, SLC25A26, CIZ1, RIMS1, DRC8, PLEKHA6, POP4, ANKRD26, ALKBH6, TCTN1, NEXN, MTFR1L, SYNE1, TTC21B, NMRAL1, C2orf92, SCAPER, ZNF621, PCCB, MAPK14, CCDC117, BID, SPTLC1, MRPL55, VCAN, CUX1, AGO3, ITSN2, DDX3X, APH1B, NR2C1, CALU, FAM221A, ARHGAP26, SVIL, PPP1R1A, PRR5L, DCLRE1C, CDK10, RAD54L, RTCA, NMRK2, DPH5, SLC35B4, CROCC, SH3GLB1, C11orf58, RHOT1, SPATS2, SLC50A1, STAU2, ADAM15, CAP1, ZNF654, ANXA6, POSTN, MEGF6, KAT6B, PRPSAP2, NFAT5, ZMYM1, TARS2, SSBP3, RAB5B, PRMT7, ANXA8L1, SEC16A, HFM1, BBS1, RELA, IREB2, COL25A1, COLEC11, VPS26A, TACC3, ANK2, PCID2, CD164, KIF13A, DLG3, INTS4, UBXN11, TRIM55, ROBO3, RAB4B, CDK7, TNRC6A, ANO10, SLC8A1, PXK, ZNF559-ZNF177, RAB18, NUMA1, CMTR1, SLC9D1, KIAA0753, MPC1, NAT1, NRG2, MEF2C, NAP1L1, FLOT1, MPDU1, BCL9L, CGNL1, RETREG3, SLC20A2, TMEM143, PSTPIP2, EIF4A1, ASAP1, DGKI, CACNB3, STRADA, ANKRD1, EPS15, CD46, TSC1, MLH1, NEMF, MARF1, EXOC7, TNS1, NRG1, DNM2, AKIRIN1, ACBD6, GOLM2, SRCIN1, MYRF, ZFY, NUDT3, EIF2A, CACNB2, NONO, LSM14A, DNAJC19, NFYC, HARS1, INTS9, BBS9, ERCC1, PPP6R2, GPHN, CEP290, DBNL, GPR137B, EPB41L2, COL16A1, HMOX1, DEPDC5, TLR5, PLEKHA7, SOAT1, CRTC3, TRAPPC10, DLST, TNFRSF10B, SPINT1, RNASEH2B, POLG, ADGRL3, ITPR1, TOM1L1, CHID1, DCLK2, WNK2, WDR86, TRNAU1AP, ABHD18, SCAP, SCARB2, HAUS2, SAP30BP, CPT1C, CHKA, FGD4, HSPA12A, GYG2, RIC1, ANKRD13A, FER, TTC7A, SPP1, MCCC1, FAS, INTS3, DOT1L, PLOD2, ACAA1, FBLN1, TRPM4, GALNT14, EIF2AK1, TANC1, NCAM1, ATG4B, MAST2, YPEL5, MAPK10, PHTF2, TBC1D5, FGFR1, EWSR1, ITGA7, NCS1, CDK19, PCNX1, SGCE, SMG6, CPVL, TMEM259, RALYL, ACSL4, CTDSP2, OBSCN, SSB, NCOR2, ATP6V0A1, ERC1, TOP6BL, ANO4, MTM1, ARMC8, BIRC6, SEC22A, TJP2, PPARGC1B, MLF1, ZMAT4, CCNY, GBF1, BRD10, RNF14, ZNF827, ZDHHC15, DMD, TRAK1, PKNOX2, CFAP20DC, IZUMO4, EZH1, PDLIM7, SMARCAD1, SLC11A2, SCAMP1, UEVLD, XPO6, PSMA4, SLC35A3, CNOT2, OGDH, MYO9B, STXBP2, PFKM, PTH1R, SORBS2, TBCEL, CENPT, ZBTB35, TMEM71, ATAT1, GCOM1, TMEM14B, CDH1, ABCB8, PDE10A, TMTC1, TTPAL, TMEM131, DET1, MAP2K5, SH3YL1, METTL5, PITX2, ATP7A, JADE1, MARK3, XPNPEP1, PPRC1, FAM53B, MYO1B, GRIP1, SCRN1, DDX3Y, DICER1, GTPBP10, KIRREL1, RBMS2, DPP8, UXS1, NBPF12, LIN7B, MALT1, MRPS18C, PHF12, RALY, CD99L2, TAS2R14, SYTL2, FARP2, XRRA1, TRDMT1, CSF2RA, JARID2, PSMD1, ARF4, SLC35E3, NUBP1, ATP7B, ARID1B, SLC66A2, EIF4G3, CACNA1D, TARBP1, BAZ2B, FMNL2, PRKRIP1, FHOD3, MBOAT2, TBCE, MAEA, ZNF250, LRP8, PTPA, CENPH, IDH3A, APP, CCDC18, MKRN1, OTOGL, PLA2G6, WARS1, BIN1, CFAP36, HDX, LDHA, ADSL, ASAH1, ANKRD28, TFG, PRKN, EFEMP2, GRB10, KYAT1, USP9Y, NEB, ESRRG, SCAI, LRFN5, CTDP1, SYT7, ATG3, MSTO1, RPS9, MACROH2A1, CNDP2, COP1, UBR2, MICAL2, ALG9, MTHFD2, UBA2, ABCC1, SRSF11, SYNCRIP, MASP1, AMN1, NKAIN3, SLC39A9, ERCC6L2, MYSM1, ATRN, GTF2F2, FMR1, RABL3, FGGY, ZNF415, MTG1, SMARCC1, CTSC, CRYZL1, NOL9, DENND4C, IL6ST, DAB2, SMARCA5, DDX11, IDE, RAB28, MARCHF6, ANKS3, PRKX, ANKRD54, TBC1D22A, PITHD1, APTX, UQCC1, CPSF4, HNRNPM, ELOVL1, PTPRU, TESK1, LZTFL1, RAP2C, ZSCAN20, TAB2, KIF23, FGFR3, TTC23, NT5C3B, PMM2, DDX19A, BACE1, ZSWIM7, MAP4K5, PARD3, COX10, FNDC3B, EZH2, HAT1, ARHGAP23, CCDC141, NAA16, BRPF3, USP34, ADAM19, YIPF2, SLC38A1, DPH2, GARNL3, BCAS3, ZBTB44, AGK, PDE4D, ARHGEF10L, LSM14B, PLEKHA8, ATP8A2, SPG21, CCNL2, HAUS3, EPB41L3, NUP85, ABRAXAS2, UBE2V1, TAF1A, GRIA3, ADNP, ADK, PTPN13, WDR45, RALGAPA2, RGS12, ALKBH5, HMGXB3, ITGB1, ARMC1, CFAP263, NELL1, FSTL1, PMF1-BGLAP, HMBOX1, LRSAM1, MAPKAPK5, PC, ACAD8, U2AF1, OCLN, LOC102724594, LDB3, MPP2, WDR19, TBX20, RAPGEF1, MOGS, PTK2, MBNL1, PMS1, DCAF6, CTBP1, ITGB1BP2, NUCB2, RMDN3, GPR108, MED13L, PREPL, HGSNAT, PRR5, NUBPL, PHC1, G3BP2, ADAM28, PDE3B, TM7SF2, RBMX, SAXO6, MLH3, LPCAT3, PARN, LIMA1, FRMD5, RINT1, HSDL2, SPG11, NDUFA10, PPP2R3A, CDKAL1, UQCRH, ST3GAL6, SLC31A1, SUMF2, SPATA6, DENND1A, ABI1, PLS3, ZNF429, NIPA1, SPAG4, RUNX1T1, BAZ2A, PITPNA, FBXL20, RBFOX2, ACTN1, CALD1, ECE1, ITGAV, STARD9, RPS24, TCP11L1, ATP6AP1, GIPC1, ARHGEF12, MRRF, ERBIN, UBE3A, TULP3, POMGNT1, MPPE1, SNRPN, NUDT5, BTN3A2, ZNF385B, GSTA4, DLGAP4, PPFIA4, SIPA1L2, HACL1, SND1, SMYD1, IGSF9, MEGF8, PDHA1, COLQ, NEDD4, RERE, PHF3, RRM2B, TACC2, BUD23, KIN, TMBIM6, ZNF573, INPP4B, PHF21A, SOX6, NCOA2, NT5C2, SEMA5A, YBX1, FCHSD2, HACE1, SLIT2, UBE3C, CDHR3, KCNIP2, CASK, DOCK6, UBP1, PRPS2, MYO9A, MOCS2, TNNT2, CNOT11, CREM, COL13A1, NDUFB9, SLC4A4, TMEM98, PBX1, DNAH14, NPHP1, TMEM14C, MTMR14, CCDC125, MYOM1, TGFB1I1, THBS3, CRPPA, ZNF226, DLAT, DOCK5, SLC25A32, TESK2, DHTKD1, ADCK2, RNF4, PSMA6, RBPMS, ANKRD6, TRIP12, YEATS2, SPAST, ZNF385A, GSDMB, MRPS25, ARMC10, MYO18B, AGPAT4, RAP1GDS1, ZNF451, SWAP70, RAD50, PABPC1, ACTN4, MOG, SNW1, MDM2, MED27, FAM177A1, SEPTIN10, PTPRS, PKM, AHI1, GET1-SH3BGR, PIGF, CRELD2, HUWE1, NOL10, ARPC4, EXOC6B, SLC25A30, HDAC5, TMEM181, ARHGAP4, SMAD9, THRB, IKBKB, PHTF1, DUS4L-BCAP29, BCL7A, PPOX, SGSH, KDM5D, STK40, BMPR2, PCDH7, ARHGEF9, METAP2, RAD51C, LIN54, NID1, KAT7, KIAA1217, DARS1, TRIO, VPS36, TSPAN14, EPB41L1, CLK1, RIMS2, TUBGCP4, PGGT1B, MCRIP2, PDE9A, BARD1, DHDDS, ADGRB2, ZNF426, ATG10, POC1B, HDDC2, SLC7A2, SERAC1, TEAD2, TADA2A, METAP1, RPN2, TPGS2, TOR1AIP1, RPS25, NSUN4, TMX2, KDM5C, QTMAN, PRKD3, PLOD1, ZNF619, FRAS1, PDE4DIP, INPP5A, ARFGEF1, UTRN, ITSN1, SRGAP1, PDPK1, DNMT1, WTAP, EEF2KMT, GTF2H3, ANP32E, DENND5B, ADCK1, CCM2, CCSAP, MLIP, C1orf54, CSPP1, ASCC2, FANCA, NEK6, TCF3, SLC25A3, TARDBP, DOCK9, ATAD1, PRR5-ARHGAP8, EXOG, MEF2A, FEZ1, FAXDC2, USP42, CTSB, TBC1D25, FPGS, FBRSL1, MFF, FSD1L, CCT5, SH3D19, MAP4K4, ZFYVE27, RANBP3, TTLL4, MAP4, CAST, BCL7B, ZNF121, GPC6, BCL2L2-PABPN1, TRAPPC8, FAM131B, LARP4, UGP2, DHRSX, QARS1, IL11RA, CD44, UPF3A, NMU, INTS10, COL4A2, LYST, KIFC3, USP53, MCUR1, IBTK, KDM6A, NEK1, MICA, SGIP1, EIF3I, SLC23A2, AMBRA1, UBAP2, RNPEP, ZNF655, SLC35B2, COL5A1, INPP5F, RFX2, ACTN2, CLASP1, MSH5, CHD1L, PILRB, RBM39, ISYNA1, SGPL1, ASCC1, ACTR1B, GSK3B, SCMH1, COQ8B, ZNF778, ZNF692, CEMIP2, NUP42, PALM2AKAP2, AFMID, PDK1, ACSF2, GOLGA4, IRF7, TNPO1, DERL2, RPS6KA5, P4HA2, ZNF761, MCU, TMEM245, DDB2, CSE1L, ABCD4, CSNK1D, AKT3, TMEM126B, SLC30A6, RAD51, MFAP3, RMND5B, GSTZ1, HADHB, ACSL1, SRP54, TSEN15, DNAI4, HCFC2, IL32, RUBCN, COL23A1, AP1S2, GET1, TNIP1, CPLANE1, KCTD17, RPS10-NUDT3, EFR3B, ITGB3BP, CLIP1, RBM23, SMC5, RFX7, KCTD20, CKLF-CMTM1, AP3S2, RANBP17, ACY1, PKD1L2, OSBPL1A, HOOK3, RPH3AL, APBB2, MRNIP, IQCK, MEIS2, CDC73, ITCH, CPEB4, GSN, SUGP1, ZFAND3, TRDN
